Paper: PMC4041454 (part 1 of 4)
Gene lists read by software from the paper's tables and supplementary files (Rummagene). Names were converted to human gene symbols, whatever the organism studied; row order is not kept.

Column: supp_gku281_nar-03481-x-2013-File007.xlsx-SupplementaryTable1-Unnamed_2
Caption: SUPPLEMENTARY DATA
Genes (1996): A2M, AAAS, AARS1, ABCB7, ABCC4, ABCD1, ABCD3, ABCE1, ABCF1, ABCF2, ABCF3, ABHD10, ABHD11, ABI1, ACACA, ACAD9, ACADS, ACADVL, ACAT1, ACBD3, ACIN1, ACLY, ACOT13, ACOT8, ACOT9, ACOX1, ACOX3, ACOXL, ACSL1, ACSL3, ACTB, ACTC1, ACTN4, ACTR3, ADAMTS1, ADAR, ADNP, ADSL, AEBP2, AFG2B, AFG3L2, AGK, AGPAT1, AGPAT5, AGTRAP, AHCY, AHCYL1, AHSA1, AIFM1, AIMP1, AIMP2, AKAP1, AKAP8, AKAP8L, AKAP9, ALB, ALDH16A1, ALDH18A1, ALDH2, ALDH3A2, ALDH6A1, ALG2, ALKBH2, ALYREF, AMPD2, AMY1A, AMZ2, ANAPC1, ANAPC7, ANKFY1, ANKRD22, ANKRD28, ANP32A, ANP32B, ANXA1, ANXA4, ANXA6, AP1B1, AP1G1, AP1G2, AP1M2, AP1S1, AP1S3, AP2A1, AP2A2, AP2B1, AP2M1, AP2S1, AP3B1, AP3D1, AP3M1, AP3S2, APEX1, APOBEC3B, APOBEC3F, APTX, AQR, AR, ARAF, ARCN1, ARF3, ARF4, ARFGAP3, ARG1, ARHGAP10, ARHGEF11, ARL1, ARMCX3, ARPC2, ARPC4, ARSL, ARV1, ARVCF, ASCC1, ASCC3, ASF1A, ASNS, ASPH, ASPRV1, ATAD1, ATAD3A, ATAD3B, ATP11A, ATP1A1, ATP2A2, ATP2B1, ATP5F1A, ATP5F1B, ATP5F1C, ATP5F1D, ATP5ME, ATP5MF, ATP5MG, ATP5PB, ATP5PD, ATP5PO, ATP6V0C, ATP6V0D1, ATP6V1A, ATP6V1B2, ATPAF2, ATRX, AUH, AVEN, B3GALT6, BAG2, BANF1, BCAS2, BCKDHB, BCKDK, BCLAF1, BDH1, BET1L, BHLHA15, BLTP3A, BOLA2, BOP1, BRCC3, BRI3BP, BRIX1, BRME1, BTAF1, BTF3, BTF3L4, C11orf52, C17orf75, C1QBP, C1orf35, C3, C3orf38, CACYBP, CAD, CALM1, CALML3, CALML5, CALR, CAMSAP1, CAND1, CANX, CAPN1, CAPN5, CAPNS1, CAPRIN1, CAPZA1, CAPZB, CARD19, CARS2, CASK, CASP14, CAT, CBR1, CBR4, CBX4, CC2D1A, CCAR1, CCAR2, CCDC106, CCDC124, CCDC127, CCDC22, CCDC47, CCDC86, CCNH, CCT2, CCT3, CCT4, CCT5, CCT6A, CCT7, CCT8, CD81, CDC16, CDC23, CDC40, CDC42, CDC42BPA, CDC42BPB, CDC5L, CDC73, CDCP2, CDH1, CDK11B, CDK13, CDK5RAP3, CDK9, CEBPB, CFAP20, CFL1, CGGBP1, CGNL1, CHCHD3, CHD1L, CHD3, CHD4, CHD6, CHD8, CHERP, CHID1, CHLSN, CHTOP, CIRBP, CISD1, CISD2, CKAP4, CKAP5, CKMT1A, CLIC1, CLINT1, CLPB, CLPX, CLTC, CLXN, CMAS, CNOT1, CNP, COG1, COLGALT1, COMT, COMTD1, COPA, COPB1, COPB2, COPE, COPG1, COPG2, COPZ1, COQ8A, CORO1B, CORO7, COX5A, COXFA4, CPNE3, CPSF1, CPSF2, CPSF3, CPSF6, CPSF7, CPT1A, CPT2, CREB1, CRNKL1, CS, CSE1L, CSNK1A1, CSNK1E, CSNK1G3, CSNK2A1, CSNK2B, CSTA, CSTF3, CTCF, CTNNA1, CTNNB1, CTNNBL1, CTNND1, CTPS1, CTPS2, CTR9, CTSD, CTTN, CUL1, CUL2, CUL4A, CXXC1, CYB5B, CYB5R1, CYC1, CYFIP1, DAP3, DARS1, DARS2, DBR1, DBT, DCAF1, DCAF15, DCAF7, DCAKD, DCD, DCK, DCXR, DDB1, DDB2, DDOST, DDX1, DDX17, DDX18, DDX19B, DDX21, DDX23, DDX24, DDX27, DDX31, DDX39A, DDX3X, DDX3Y, DDX41, DDX42, DDX46, DDX47, DDX5, DDX50, DDX52, DDX54, DDX55, DDX6, DECR1, DECR2, DEF6, DEK, DERL1, DES, DGAT1, DHCR24, DHCR7, DHRS4, DHRS7B, DHX15, DHX16, DHX29, DHX30, DHX36, DHX37, DHX40, DHX9, DIABLO, DIMT1, DIP2B, DIP2C, DIS3, DKC1, DLD, DMAP1, DMD, DMXL1, DNAJA1, DNAJA2, DNAJA3, DNAJB1, DNAJB11, DNAJB2, DNAJC10, DNAJC11, DNAJC13, DNAJC19, DNAJC30, DNMT1, DNTTIP1, DOCK1, DOCK5, DOCK7, DOCK9, DPM1, DR1, DRAP1, DRG1, DSC1, DSC2, DSC3, DSG1, DSG2, DSP, DSTN, DTD1, DTNB, DTYMK, DUSP23, DYNC1H1, DYNC1I2, DYNC1LI1, DYNLL1, DYNLRB1, DYNLT1, E4F1, EARS2, EBNA1BP2, ECH1, ECHDC3, ECHS1, ECI1, ECPAS, EDC4, EEF1A1, EEF1A2, EEF1B2, EEF1D, EEF1E1, EEF1G, EEF2, EEFSEC, EEPD1, EFR3A, EFTUD2, EHF, EIF1AX, EIF2B3, EIF2B4, EIF2B5, EIF2S1, EIF2S2, EIF2S3, EIF3A, EIF3B, EIF3C, EIF3D, EIF3E, EIF3F, EIF3G, EIF3H, EIF3I, EIF3J, EIF3K, EIF3L, EIF3M, EIF4A1, EIF4A3, EIF4E, EIF4G1, EIF4G2, EIF5A, EIF5B, EIF6, ELAVL1, ELF2, ELOB, ELOC, ELOVL5, ELP3, EMC1, EMC2, EMC3, EMC4, EMC7, EMC8, EMD, EMG1, EML4, ENDOD1, ENO1, EP400, EPB41, EPB41L4B, EPB41L5, EPPK1, EPRS1, ERCC1, ERCC2, ERCC3, ERCC4, ERF, ERG28, ERGIC1, ERGIC2, ERH, ERLIN2, ERP44, ESRP1, ESYT1, ESYT2, ETF1, ETFA, ETFB, ETFDH, EVPL, EWSR1, EXOC1, EXOC4, EXOG, EXOSC1, EXOSC10, EXOSC2, EXOSC3, EXOSC4, EXOSC5, EXOSC6, EXOSC7, EXOSC8, EXOSC9, EZR, FAAH, FABP5, FADS1, FADS2, FAF2, FAM111A, FAM120A, FAM120C, FAM174A, FAM20B, FAM91A1, FAN1, FAR1, FARSA, FARSB, FASTKD2, FAU, FBF1, FBL, FBXO44, FBXO45, FBXW11, FECH, FEN1, FGD1, FGG, FIBP, FIS1, FLG, FLG2, FLII, FLNA, FLNB, FLOT1, FLOT2, FMC1, FMR1, FN1, FNDC3A, FOLH1, FOXA1, FOXK1, FRG1, FTSJ3, FUBP3, FUS, FXR1, FXR2, G3BP1, G3BP2, GABPA, GABPB2, GAK, GALNT2, GALNT3, GAN, GANAB, GAPDH, GAR1, GAS2L1, GATAD1, GATAD2A, GATD3, GBE1, GBF1, GCDH, GCLM, GCN1, GDAP1, GDF15, GDI1, GEMIN4, GEMIN7, GEMIN8, GET4, GFM1, GFM2, GFPT1, GIPC1, GIT1, GIT2, GLE1, GLUD1, GLYATL1, GLYR1, GNB1, GNL2, GNL3, GNL3L, GNPDA1, GOLGA3, GOLGA7, GOLGB1, GOPC, GOSR1, GPAA1, GPAM, GPATCH4, GPHRA, GPI, GPS2, GPX4, GRB10, GRHL2, GSE1, GSPT1, GSTM3, GSTP1, GTF2A2, GTF2B, GTF2E2, GTF2F1, GTF2F2, GTF2H1, GTF2H2, GTF2H3, GTF2H4, GTF2I, GTF3C1, GTF3C2, GTF3C3, GTF3C4, GTF3C5, GTPBP1, GTPBP10, GTPBP2, GTPBP4, GTPBP6, GUF1, GULP1, GYS1, GYS2, H1-0, H1-10, H1-2, H1-4, H1-5, H2AC18, H2AC21, H2AZ1, H2BC21, H3-3A, H3C1, H3C15, H4C1, HACD3, HACL2, HADH, HADHA, HADHB, HAS1, HAX1, HBA1, HBS1L, HCK, HDAC1, HDAC2, HDAC3, HDGFL2, HDLBP, HEATR1, HECTD4, HELZ2, HERC2, HIGD1A, HINT2, HIP1R, HK1, HLTF, HMG20A, HMG20B, HMGB1, HMGB2, HMGB3, HMGXB4, HNRNPA0, HNRNPA1, HNRNPA2B1, HNRNPA3, HNRNPAB, HNRNPC, HNRNPD, HNRNPDL, HNRNPF, HNRNPH1, HNRNPH2, HNRNPH3, HNRNPK, HNRNPL, HNRNPLL, HNRNPM, HNRNPR, HNRNPU, HNRNPUL1, HNRNPUL2, HOOK2, HP, HP1BP3, HRNR, HS2ST1, HSD17B10, HSD17B12, HSD17B4, HSD17B8, HSP90AA1, HSP90AB1, HSP90B1, HSPA1A, HSPA5, HSPA8, HSPA9, HSPB1, HSPD1, HSPE1, HTRA2, HYOU1, IARS1, IARS2, IBTK, IDE, IDH2, IDH3A, IDH3B, IDH3G, IFT122, IGF1R, IGF2R, IGK, IGL, IK, ILF2, ILF3, IMMP2L, IMMT, IMP3, IMPACT, IMPDH1, IMPDH2, INA, INIP, INTS11, INTS3, INTS6, IPO4, IPO7, IQGAP1, IQGAP2, ISOC2, ITGA6, ITPR1, ITPR2, IVD, JUP, KARS1, KAT5, KCNAB2, KDELR1, KDELR2, KDELR3, KDM1A, KHDRBS1, KHDRBS3, KIAA1217, KIAA2013, KIF21A, KIF2A, KIF3A, KIF5B, KLK3, KPNA1, KPNA2, KPNA4, KPNA6, KPNB1, KRT1, KRT10, KRT13, KRT14, KRT16, KRT17, KRT18, KRT2, KRT20, KRT23, KRT34, KRT4, KRT5, KRT6A, KRT6B, KRT77, KRT78, KRT8, KRT80, KRT9, KTN1, KYAT3, L2HGDH, LACTB, LAMP2, LAMTOR1, LARP1, LARP4B, LARP7, LARS1, LARS2, LCLAT1, LCN1, LDHA, LDHAL6B, LDHB, LEMD2, LETM1, LETMD1, LGALS3, LGALS7, LIG3, LIMA1, LIMCH1, LIN7C, LMAN1, LMAN2, LMF2, LMNA, LMNB1, LMNB2, LONP1, LONP2, LRBA, LRPAP1, LRPPRC, LRRC45, LRRC47, LRRC59, LSG1, LSM12, LSM2, LSM3, LSM6, LSM8, LSP1, LUC7L2, LYAR, LYPLAL1, LYRM7, LYZ, MACROH2A1, MACROH2A2, MAD1L1, MAFG, MAN1B1, MAOA, MAP1B, MAP1S, MAP2K3, MAP2K7, MAP4K4, MAP7, MAP7D1, MAP9, MAPKAP1, MARK2, MAST3, MATR3, MBOAT7, MCCC1, MCM3, MCM4, MCM5, MCM7, MDH2, MDN1, ME2, MECP2, MED12, MED14, MED23, MED4, METAP1, METTL13, MFN2, MGME1, MGST1, MGST2, MGST3, MIA3, MICU1, MICU2, MIDEAS, MIF, MIMS1, MIMS2, MLEC, MLH1, MLLT1, MME, MMGT1, MMS19, MNAT1, MORC2, MOV10, MPDU1, MPG, MPHOSPH6, MPRIP, MRE11, MRM3, MRPL10, MRPL12, MRPL13, MRPL14, MRPL15, MRPL16, MRPL18, MRPL19, MRPL2, MRPL20, MRPL21, MRPL22, MRPL23, MRPL24, MRPL27, MRPL28, MRPL3, MRPL30, MRPL38, MRPL39, MRPL4, MRPL40, MRPL43, MRPL44, MRPL45, MRPL46, MRPL47, MRPL49, MRPL53, MRPL55, MRPL57, MRPL58, MRPL9, MRPS10, MRPS11, MRPS12, MRPS14, MRPS15, MRPS16, MRPS17, MRPS18A, MRPS18B, MRPS2, MRPS21, MRPS22, MRPS23, MRPS24, MRPS25, MRPS26, MRPS27, MRPS28, MRPS34, MRPS6, MRPS7, MRTO4, MSI2, MT-ATP6, MT-CO2, MT-ND2, MTA2, MTCH1, MTCH2, MTCL2, MTDH, MTERF1, MTFMT, MTHFD1, MTHFD1L, MTHFD2, MTIF2, MTIF3, MTMR1, MTO1, MTPAP, MTREX, MTX2, MUS81, MYBBP1A, MYCBP2, MYEF2, MYH10, MYH14, MYH9, MYL6, MYO18A, MYO19, MYO1B, MYO1D, MYO5A, MYO6, NAA38, NACA, NAF1, NAMPT, NAP1L1, NARS1, NAT10, NBEA, NCAM2, NCAPD2, NCAPG, NCBP1, NCBP2, NCBP3, NCKAP1, NCLN, NCOA5, NDC1, NDUFA10, NDUFA12, NDUFA13, NDUFA5, NDUFA6, NDUFA8, NDUFA9, NDUFAF3, NDUFAF6, NDUFB10, NDUFB4, NDUFB5, NDUFS1, NDUFS2, NDUFS3, NDUFS4, NDUFS5, NDUFS7, NDUFS8, NEK9, NELFB, NEMF, NF1, NFIA, NFIC, NFIX, NFKB2, NFS1, NHERF2, NHP2, NHSL3, NIFK, NIP7, NIPSNAP1, NIPSNAP2, NIPSNAP3A, NKIRAS2, NKX3-1, NLRX1, NMD3, NME1-NME2, NME3, NOC2L, NOL11, NOL6, NOL9, NOLC1, NOMO2, NONO, NOP10, NOP56, NOP9, NPLOC4, NPM1, NPM3, NPTN, NPTXR, NRDE2, NRP1, NSA2, NSF, NSUN2, NSUN4, NSUN5, NT5DC2, NTHL1, NUBP2, NUBPL, NUCLEOLIN, NUDC, NUDT16, NUDT16L1, NUDT19, NUDT21, NUMA1, NUMB, NUMBL, NUP107, NUP133, NUP155, NUP160, NUP188, NUP205, NUP210, NUP35, NUP54, NUP58, NUP62, NUP88, NUP93, NUP98, NVL, NXF1, OBSCN, OCIAD1, ODR4, OGDH, OPA1, ORC3, ORM2, OSBP, OSBPL8, P4HB, PA2G4, PABPC1, PABPC4, PABPN1, PACS1, PACSIN2, PAK1IP1, PAK4, PALS1, PANK4, PARG, PARP1, PARP16, PARP9, PAXX, PC, PCBD2, PCBP1, PCBP2, PCCA, PCF11, PCID2, PCK2, PCM1, PCMT1, PCNA, PCYT1A, PDAP1, PDCD10, PDCD11, PDCD4, PDCD6, PDCD6IP, PDGFD, PDHB, PDIA3, PDIA4, PDIA5, PDIA6, PDLIM5, PDS5B, PDZD11, PECR, PELO, PERP, PES1, PEX11B, PEX11G, PFKL, PFKM, PFKP, PFN1, PGAM5, PGK1, PGPEP1, PHB1, PHB2, PHF6, PHGDH, PHKB, PHYH, PI4KA, PIGK, PIGS, PIGT, PIH1D1, PIK3C2A, PIN1, PIP, PIP5K1A, PISD, PKM, PKP1, PKP2, PKP3, PKP4, PLA2G2A, PLA2G6, PLCB4, PLEC, PLGRKT, PLOD1, PLOD3, PLPP6, PLRG1, PLS3, PMPCA, PMPCB, PMS2, PNKP, PNN, PNO1, PNPLA6, PNPT1, POF1B, POLB, POLDIP2, POLDIP3, POLG, POLG2, POLI, POLK, POLL, POLR1A, POLR1B, POLR1C, POLR1D, POLR1G, POLR2A, POLR2B, POLR2C, POLR2E, POLR2H, POLR2J, POLR2L, POLR3A, POLR3B, POLR3C, POLR3D, POLR3E, POLR3F, POLR3GL, POLR3H, POLR3K, POLRMT, POMGNT1, POMGNT2, POP4, POP5, POP7, POT1, PPA2, PPAN, PPFIA1, PPFIA2, PPFIBP2, PPHLN1, PPIA, PPIF, PPIH, PPIL3, PPIL4, PPL, PPP1CB, PPP1CC, PPP2R1A, PPP2R2A, PPP3CA, PPP6R3, PRDX1, PRDX3, PRDX4, PRDX5, PRDX6, PRIM2, PRKACB, PRKAG1, PRKD1, PRKD2, PRKDC, PRMT1, PRMT3, PRMT5, PRNP, PRP4K, PRPF19, PRPF3, PRPF31, PRPF4, PRPF40A, PRPF6, PRPF8, PRPS1, PRPS2, PRPSAP2, PRR4, PRRC1, PRSS3, PSEN1, PSMA7, PSMB1, PSMB3, PSMC1, PSMC4, PSMC5, PSMD1, PSMD10, PSMD11, PSMD12, PSMD13, PSMD14, PSMD2, PSMD3, PSMD7, PSMD8, PSMD9, PSMG3, PSPC1, PTBP1, PTCD1, PTCD2, PTCD3, PTDSS1, PTGES3, PTK6, PTMS, PTPDC1, PTPMT1, PTPRF, PTRH1, PTRH2, PUF60, PUM3, PURA, PURB, PWP1, PYCR1, PYCR2, PYGB, RAB10, RAB11B, RAB14, RAB15, RAB18, RAB1B, RAB2A, RAB35, RAB3GAP2, RAB5B, RAB5C, RAB7A, RABGAP1, RACK1, RAD21, RAD23B, RAD50, RADX, RALGAPA1, RALGAPA2, RALY, RALYL, RAN, RANBP2, RAP1A, RARS1, RASSF3, RB1, RBBP4, RBBP5, RBM10, RBM12B, RBM14, RBM15, RBM15B, RBM25, RBM27, RBM28, RBM3, RBM34, RBM39, RBM4, RBM47, RBM5, RBM8A, RBMX, RBPJ, RCC1, RCC2, RCL1, RCN1, RCN2, RCOR3, RDH11, RDH14, RDX, RECQL, RECQL5, RELA, RER1, RFC1, RFC2, RFC3, RFC4, RFC5, RHOT1, RHOT2, RICTOR, RMDN3, RNASEH1, RNF213, RNF40, RNH1, RNPS1, RO60, RPA1, RPA2, RPA3, RPAP3, RPF2, RPL10, RPL10A, RPL11, RPL12, RPL13, RPL13A, RPL14, RPL15, RPL18, RPL18A, RPL19, RPL21, RPL22L1, RPL23, RPL23A, RPL24, RPL26, RPL27, RPL27A, RPL28, RPL29, RPL3, RPL30, RPL31, RPL32, RPL34, RPL35, RPL35A, RPL36, RPL36AL, RPL37A, RPL38, RPL4, RPL5, RPL6, RPL7, RPL7A, RPL7L1, RPL8, RPL9, RPLP0, RPLP1, RPLP2, RPN1, RPN2, RPP14, RPP30, RPP38, RPP40, RPS10, RPS11, RPS12, RPS13, RPS14, RPS15, RPS15A, RPS16, RPS17, RPS18, RPS19, RPS19BP1, RPS2, RPS20, RPS21, RPS23, RPS24, RPS25, RPS26, RPS27, RPS27A, RPS27L, RPS28, RPS29, RPS3, RPS3A, RPS4X, RPS4Y1, RPS5, RPS6, RPS6KA2, RPS7, RPS8, RPS9, RPSA, RPTN, RPUSD3, RRAGB, RRP1, RRP12, RRP9, RRS1, RSL1D1, RSL24D1, RTCB, RTN3, RTRAF, RUVBL1, RUVBL2, RXRB, S100A16, S100A7, S100A8, SACK1F, SACK1H, SACM1L, SACS, SAFB, SAMHD1, SAMM50, SAP18, SART1, SART3, SBDS, SBSN, SCFD1, SCGB1D2, SCRIB, SCYL1, SDAD1, SDCBP, SDE2, SDF2, SDF2L1, SDF4, SDHA, SEC11A, SEC11C, SEC13, SEC16A, SEC22B, SEC23A, SEC23B, SEC23IP, SEC24A, SEC24B, SEC24C, SEC31A, SEC61A1, SEC63, SEH1L, SEL1L, SELENOH, SEMG2, SENP1, SEPTIN2, SEPTIN9, SERBP1, SERPINB12, SERPINB3, SERPINB5, SET, SETMAR, SF3A1, SF3A2, SF3A3, SF3B1, SF3B2, SF3B3, SF3B4, SF3B5, SF3B6, SFN, SFPQ, SFXN1, SFXN2, SFXN3, SFXN4, SGPL1, SGSM3, SHKBP1, SHMT2, SHOC2, SIN3A, SINHCAF, SIPA1L2, SKIC2, SKIC8, SKP1, SLC16A1, SLC25A1, SLC25A10, SLC25A11, SLC25A12, SLC25A13, SLC25A15, SLC25A16, SLC25A17, SLC25A20, SLC25A22, SLC25A24, SLC25A3, SLC25A4, SLC25A44, SLC25A5, SLC25A6, SLC27A2, SLC2A1, SLC30A4, SLC30A5, SLC30A7, SLC35E1, SLC39A7, SLC3A2, SLC4A2, SLC4A4, SLFN5, SLIRP, SLK, SLTM, SLX9, SMAD1, SMARCA4, SMARCA5, SMARCAL1, SMARCB1, SMARCC2, SMARCD2, SMARCD3, SMC1A, SMC2, SMC3, SMC4, SMG1, SMN1, SMPD4, SMU1, SND1, SNRNP200, SNRNP40, SNRNP70, SNRPA, SNRPA1, SNRPB, SNRPB2, SNRPC, SNRPD1, SNRPD2, SNRPD3, SNRPE, SNRPF, SNRPG, SNTB2, SNU13, SNW1, SPATA20, SPCS2, SPDEF, SPG7, SPIN3, SPON2, SPRYD4, SPTAN1, SPTBN2, SPTBN4, SPTLC1, SRBD1, SRCIN1, SRGAP1, SRP14, SRP19, SRP54, SRP68, SRP72, SRP9, SRPK1, SRPRA, SRPRB, SRRM1, SRRM2, SRRT, SRSF1, SRSF10, SRSF2, SRSF3, SRSF4, SRSF5, SRSF6, SRSF7, SRSF9, SSB, SSBP1, SSR1, SSR4, SSRP1, ST3GAL1, STAP2, STAT1, STEAP2, STK39, STOML2, STRAP, STT3B, STUB1, STX5, STXBP1, STXBP3, SUB1, SUCLA2, SUCLG1, SUGP2, SUN1, SUN2, SUPT16H, SUPT5H, SUPT6H, SUPV3L1, SURF4, SYCP1, SYNCRIP, SYNE1, SYNE2, SYT7, TADA3, TAF15, TAF2, TAF7, TAMM41, TANC1, TAOK1, TAOK2, TAOK3, TARDBP, TARS1, TARS2, TASOR2, TASP1, TBC1D5, TBCC, TBK1, TBL1XR1, TBL2, TBL3, TCERG1, TCF25, TCOF1, TCP1, TDP1, TDRKH, TECR, TEFM, TERF2, TEX10, TF, TFAM, TFB1M, TFB2M, TFRC, TGM1, TGM3, THAP11, THEM6, THOC1, THOC2, THOC5, THOC7, THRAP3, THYN1, TIGD1, TIMM13, TIMM21, TIMM23, TIMM44, TIMM50, TIMM8B, TIMMDC1, TJP2, TK2, TKT, TM9SF1, TM9SF2, TMED10, TMED2, TMED4, TMED9, TMEM109, TMEM126A, TMEM131, TMEM14C, TMEM161A, TMEM165, TMEM177, TMEM201, TMEM33, TMEM43, TMOD3, TMPO, TNIK, TNPO1, TOLLIP, TOMM20, TOMM40, TOP1, TOP2B, TOP3A, TOP3B, TOR1AIP1, TOX4, TPM1, TPM3, TPM4, TPP1, TRA2A, TRA2B, TRADD, TRAM1, TRAP1, TRAPPC2L, TREX1, TRIM25, TRIM26, TRIM28, TRIP12, TRIP4, TRMT10C, TRMT1L, TRPM4, TRPM7, TRPT1, TRRAP, TRUB2, TSG101, TSLIG3A, TSLIG3B, TSR1, TTC19, TTC21B, TTR, TUBA1C, TUBA4A, TUBAL3, TUBB, TUBB1, TUBB2A, TUBB2B, TUBB3, TUBB4B, TUBG2, TUBGCP2, TUBGCP3, TUBGCP4, TUFM, TWF1, TXLNA, TXN, TYW3, U2AF1, U2AF2, U2SURP, UBAC2, UBAP2L, UBP1, UBR4, UBR5, UBTF, UFL1, UGDH, UGGT1, UNC13B, UNC45A, UPF1, UPF2, UQCRC2, UQCRFS1, UQCRQ, URB1, USF1, USP30, USP34, USP39, USP46, USP54, USP7, USP9X, UTP15, UTP20, UTP23, UTRN, UVSSA, UXT, VAPA, VARS1, VCP, VDAC1, VDAC2, VDAC3, VIM, VIRMA, VKORC1L1, VPS13C, VPS16, VPS35, VPS39, VPS45, VPS52, VRK1, VTI1B, VWA8, WAC, WARS2, WASHC4, WASHC5, WBP11, WDFY3, WDR1, WDR12, WDR20, WDR33, WDR37, WDR48, WDR5, WDR59, WDR7, WRN, WRNIP1, XAB2, XPA, XPC, XPO1, XPO5, XPOT, XRCC1, XRCC5, XRCC6, XRN1, XRN2, YBX1, YEATS4, YES1, YIF1A, YLPM1, YME1L1, YTHDC1, YTHDC2, YTHDF2, YTHDF3, YWHAB, YWHAE, YWHAG, YWHAQ, YWHAZ, ZC3HAV1, ZCCHC8, ZEB1, ZFP2, ZFR, ZKSCAN1, ZMPSTE24, ZNF143, ZNF146, ZNF239, ZNF24, ZNF326, ZNF512, ZNF518B, ZNF579, ZNF638, ZNF664, ZNF691, ZNF768, ZNF777, ZNF787, ZNF800

Column: supp_gku281_nar-03481-x-2013-File007.xlsx-SupplementaryTable1-Unnamed_6
Caption: SUPPLEMENTARY DATA
Genes (1855): A2M, AAAS, AARS1, ABCB7, ABCC4, ABCD1, ABCD3, ABCE1, ABCF2, ABCF3, ABHD10, ABHD11, ACAD9, ACADM, ACADS, ACADVL, ACAT1, ACBD3, ACIN1, ACLY, ACOT13, ACOT8, ACOT9, ACOX1, ACOX3, ACOXL, ACSF3, ACSL1, ACSL3, ACTBL2, ACTN4, ACTR3, ADAMTS1, ADAR, ADNP, AEBP2, AFG2B, AFG3L2, AGK, AGPAT5, AGTRAP, AHCTF1, AHCY, AHCYL1, AHCYL2, AHRR, AHSA1, AIFM1, AIMP1, AIMP2, AK4, AKAP1, AKAP8, AKAP8L, AKAP9, ALB, ALDH16A1, ALDH18A1, ALDH2, ALDH6A1, ALG2, ALKBH2, ALYREF, AMPD2, AMZ2, ANAPC1, ANAPC7, ANKFY1, ANKRD22, ANKRD28, ANP32A, ANP32B, ANXA1, ANXA4, ANXA6, AP1B1, AP1G1, AP1G2, AP1M2, AP1S3, AP2A1, AP2A2, AP2B1, AP2M1, AP2S1, AP3B1, AP3D1, AP3M1, AP3S2, APEX1, APOBEC3B, APTX, AQR, AR, ARAF, ARCN1, ARF4, ARG1, ARHGAP10, ARHGEF11, ARHGEF2, ARL1, ARMCX3, ARPC2, ARSL, ARV1, ARVCF, ASCC1, ASCC3, ASF1A, ASL, ASNS, ASPH, ATAD1, ATAD3A, ATAD3B, ATP11A, ATP1A1, ATP2A2, ATP2B1, ATP5F1A, ATP5F1B, ATP5F1C, ATP5F1D, ATP5ME, ATP5MG, ATP5PB, ATP5PD, ATP6V0C, ATP6V0D1, ATP6V1A, ATP6V1B2, ATPAF2, ATRX, AUH, AVEN, B3GALT6, BAG2, BANF1, BCAS2, BCKDHB, BCKDK, BCLAF1, BDH1, BET1, BET1L, BHLHA15, BLTP3A, BRCC3, BRI3BP, BRIX1, BRME1, BTAF1, BTF3, BTF3L4, C11orf52, C17orf75, C1QBP, C1orf35, C3, C3orf38, C8orf82, CACYBP, CAD, CALML3, CALML5, CALR, CAMSAP1, CAND1, CANX, CAPN1, CAPN5, CAPNS1, CAPRIN1, CAPZA1, CAPZB, CARD19, CARS2, CASK, CASP14, CAT, CBR1, CBR4, CBX4, CBX6, CC2D1A, CCAR1, CCAR2, CCDC106, CCDC124, CCDC127, CCDC22, CCDC47, CCDC86, CCNH, CCT2, CCT3, CCT4, CCT5, CCT6A, CCT7, CCT8, CD81, CDC16, CDC23, CDC40, CDC42, CDC42BPA, CDC42BPB, CDC5L, CDC73, CDH1, CDK1, CDK11A, CDK13, CDK5RAP3, CDK9, CEBPB, CEP131, CFAP20, CFL1, CGGBP1, CGNL1, CHCHD3, CHD1L, CHD3, CHD4, CHD6, CHD8, CHERP, CHID1, CHLSN, CHTOP, CIART, CIRBP, CISD1, CISD2, CKAP4, CKAP5, CLINT1, CLPB, CLPX, CLTC, CLUH, CLXN, CMAS, CNOT1, CNP, COG1, COLGALT1, COMT, COMTD1, COPA, COPB1, COPB2, COPE, COPG1, COPG2, COPZ1, COQ8A, CORO1B, CORO7-PAM16, COX5A, COXFA4, CPNE3, CPSF1, CPSF2, CPSF3, CPSF6, CPSF7, CPT1A, CPT2, CRNKL1, CS, CSDE1, CSE1L, CSNK2A1, CSTA, CSTF3, CTCF, CTNNA1, CTNNB1, CTNNBL1, CTNND1, CTPS1, CTPS2, CTR9, CTSD, CTTN, CUL1, CUL2, CUL4A, CXXC1, CYB5B, CYB5R1, CYC1, DAAM1, DAP3, DARS1, DARS2, DBR1, DBT, DCAF1, DCAF15, DCAF7, DCAKD, DCD, DCK, DCXR, DDB1, DDB2, DDX1, DDX17, DDX18, DDX21, DDX23, DDX24, DDX27, DDX31, DDX39A, DDX3X, DDX3Y, DDX41, DDX42, DDX46, DDX47, DDX5, DDX50, DDX54, DDX55, DDX6, DECR1, DEF6, DEK, DERL1, DES, DHCR24, DHCR7, DHRS7, DHRS7B, DHX15, DHX29, DHX30, DHX36, DHX37, DHX40, DHX9, DIABLO, DIMT1, DIP2B, DIP2C, DIS3, DKC1, DLD, DMAP1, DMD, DMXL1, DNAJA1, DNAJA2, DNAJA3, DNAJB1, DNAJB11, DNAJB2, DNAJC10, DNAJC11, DNAJC13, DNAJC19, DNAJC30, DNMT1, DNTTIP1, DOCK1, DOCK5, DOCK7, DOCK9, DPM1, DR1, DRAP1, DRG1, DSC1, DSC2, DSC3, DSG1, DSG2, DSP, DSTN, DTD1, DTNB, DUSP23, DYNC1H1, DYNC1I2, DYNC1LI1, DYNLL1, DYNLRB1, DYNLT1, E4F1, EARS2, EBNA1BP2, ECH1, ECHDC3, ECHS1, ECI1, ECPAS, EDC4, EEF1A2, EEF1B2, EEF1D, EEF1E1, EEF2, EEFSEC, EEPD1, EFR3A, EFTUD2, EHF, EIF1AX, EIF2B3, EIF2B4, EIF2B5, EIF2S1, EIF3A, EIF3B, EIF3D, EIF3E, EIF3F, EIF3G, EIF3H, EIF3I, EIF3J, EIF3K, EIF3L, EIF3M, EIF4A1, EIF4A3, EIF4E, EIF4G1, EIF4G2, EIF5B, ELAVL1, ELF2, ELOB, ELOC, ELOVL5, ELP1, ELP3, EMC1, EMC2, EMC3, EMC4, EMC7, EMC8, EMD, EMG1, EML4, ENDOD1, ENGASE, ENO1, EPB41, EPB41L4B, EPB41L5, EPRS1, ERCC1, ERCC2, ERCC3, ERCC4, ERF, ERG28, ERGIC1, ERGIC2, ERH, ERLIN2, ERP44, ESRP1, ESYT1, ESYT2, ETF1, ETFA, ETFB, ETFDH, EVPL, EWSR1, EXOC1, EXOC4, EXOG, EXOSC1, EXOSC10, EXOSC2, EXOSC3, EXOSC4, EXOSC5, EXOSC7, EXOSC8, EXOSC9, EZR, FAAH, FABP5, FADS1, FADS2, FAF2, FAM111A, FAM120A, FAM120C, FAM174A, FAM20B, FAM91A1, FAN1, FAR1, FARSA, FARSB, FASTKD2, FAU, FBL, FBLL1, FBXO44, FBXO45, FBXW11, FECH, FEN1, FGG, FIBP, FIS1, FIZ1, FKBP8, FLG, FLG2, FLII, FLNA, FLNB, FLOT2, FMC1, FMR1, FN1, FNDC3A, FOXA1, FTSJ3, FUBP3, FUS, FXR1, FXR2, G3BP1, G3BP2, GABPA, GABPB1, GAK, GALNT2, GALNT3, GANAB, GAPDH, GAR1, GAS2L1, GATAD1, GATAD2A, GATD3, GBE1, GBF1, GCDH, GCLM, GCN1, GDAP1, GDF15, GEMIN2, GEMIN4, GEMIN7, GEMIN8, GFM1, GFM2, GFPT1, GIPC1, GIT1, GIT2, GLE1, GLYATL1, GLYR1, GNAI2, GNB1, GNL2, GNL3, GNL3L, GOLGA3, GOLGA7, GOLGB1, GOPC, GOSR1, GPAA1, GPAM, GPATCH4, GPI, GPN1, GPS2, GPX4, GRB10, GRHL2, GSE1, GSTM3, GSTP1, GTF2A2, GTF2B, GTF2E2, GTF2F1, GTF2F2, GTF2H1, GTF2H3, GTF3C1, GTF3C2, GTF3C3, GTF3C4, GTF3C5, GTPBP1, GTPBP10, GTPBP2, GTPBP4, GUF1, GULP1, GYS1, GYS2, H1-0, H1-10, H1-4, H1-5, H2AC21, HACD3, HACL2, HADH, HADHA, HADHB, HAS1, HAX1, HBS1L, HCK, HDAC1, HDAC2, HDAC3, HDGFL2, HDLBP, HEATR1, HELZ2, HERC2, HIGD1A, HINT2, HIP1R, HK1, HLTF, HMG20A, HMG20B, HMGB2, HMGB3, HMGXB4, HNRNPA0, HNRNPA2B1, HNRNPA3, HNRNPAB, HNRNPC, HNRNPD, HNRNPDL, HNRNPF, HNRNPH1, HNRNPH2, HNRNPH3, HNRNPK, HNRNPL, HNRNPLL, HNRNPM, HNRNPR, HNRNPU, HNRNPUL1, HNRNPUL2, HOOK2, HP1BP3, HRNR, HS2ST1, HSD17B10, HSD17B12, HSD17B4, HSDL2, HSP90AA1, HSP90AB1, HSP90B1, HSPA5, HSPA8, HSPA9, HSPB1, HSPD1, HSPE1, HTRA2, HYOU1, IARS1, IARS2, IBTK, IDE, IDH2, IDH3A, IDH3B, IDH3G, IFT122, IGF1R, IGF2R, IK, ILF2, ILF3, IMMP2L, IMMT, IMP3, IMPACT, IMPDH1, IMPDH2, INA, INIP, INPP5K, INTS1, INTS11, INTS3, INTS6, IPO4, IPO7, IQGAP1, IQGAP2, ISOC2, ITGA6, ITPR1, ITPR2, IVD, JUP, KARS1, KAT5, KCMF1, KDELR1, KDELR2, KDELR3, KDM1A, KHDRBS1, KHDRBS3, KIAA1217, KIAA2013, KIF21A, KIF2A, KIF3A, KIF5B, KLK3, KPNA1, KPNA4, KPNB1, KRT1, KRT10, KRT13, KRT14, KRT16, KRT18, KRT2, KRT20, KRT23, KRT34, KRT4, KRT5, KRT6A, KRT6B, KRT77, KRT78, KRT8, KRT80, KRT9, KTN1, L2HGDH, LACTB, LAMP2, LAMTOR1, LARP1, LARP4B, LARP7, LARS1, LARS2, LCLAT1, LDHA, LDHAL6B, LDHB, LEMD2, LETM1, LETMD1, LGALS3, LIG3, LIMA1, LIMCH1, LMAN1, LMAN2, LMF2, LMNA, LMNB1, LMNB2, LONP1, LONP2, LRBA, LRPAP1, LRPPRC, LRRC45, LRRC47, LRRC59, LSG1, LSM12, LSM3, LSM6, LSM8, LSP1, LUC7L2, LYAR, LYPLAL1, LYRM7, LYZ, MACF1, MACROH2A1, MACROH2A2, MAD1L1, MAGOHB, MAIP1, MAN1B1, MAOA, MAP1B, MAP1S, MAP2K3, MAP2K7, MAP7, MAP7D1, MAP9, MAPKAP1, MARS1, MAST3, MATR3, MBOAT7, MCCC1, MCM3, MCM4, MCM5, MCM7, MDH2, MDN1, ME2, MECP2, MED12, MED14, MED23, MED4, METAP1, METTL13, MFN2, MGME1, MGST1, MGST2, MGST3, MIA3, MICU1, MICU2, MIDEAS, MIMS1, MIMS2, MLEC, MLH1, MLLT1, MME, MMGT1, MMP24OS, MMS19, MNAT1, MORC2, MOV10, MPDU1, MPG, MPHOSPH6, MPRIP, MRE11, MRM3, MRPL10, MRPL13, MRPL14, MRPL15, MRPL16, MRPL18, MRPL19, MRPL2, MRPL21, MRPL22, MRPL23, MRPL24, MRPL27, MRPL28, MRPL3, MRPL30, MRPL38, MRPL39, MRPL4, MRPL40, MRPL43, MRPL44, MRPL47, MRPL49, MRPL53, MRPL55, MRPL57, MRPL58, MRPL9, MRPS10, MRPS11, MRPS12, MRPS14, MRPS15, MRPS16, MRPS18A, MRPS2, MRPS22, MRPS23, MRPS24, MRPS25, MRPS26, MRPS27, MRPS28, MRPS34, MRPS7, MRTO4, MSI2, MTCH1, MTCH2, MTCL2, MTDH, MTERF1, MTFMT, MTHFD1, MTHFD1L, MTHFD2, MTIF2, MTIF3, MTO1, MTPAP, MTREX, MTX2, MUS81, MYBBP1A, MYCBP2, MYEF2, MYH10, MYH14, MYH9, MYL6, MYO18A, MYO1B, MYO1C, MYO1D, MYO5A, MYO6, NAA38, NACA, NAF1, NAP1L1, NARS1, NAT10, NAXD, NBEA, NCAM2, NCAPD2, NCAPG, NCBP1, NCBP2, NCBP3, NCCRP1, NCKAP1, NCLN, NCOA5, NDC1, NDUFA10, NDUFA12, NDUFA5, NDUFA6, NDUFA8, NDUFA9, NDUFAF3, NDUFAF6, NDUFB10, NDUFB5, NDUFS1, NDUFS2, NDUFS3, NDUFS4, NDUFS5, NDUFS7, NDUFS8, NEK9, NELFB, NEMF, NF1, NFIC, NFIX, NFKB2, NHERF2, NHP2, NHSL3, NIFK, NIP7, NIPSNAP1, NIPSNAP2, NIPSNAP3A, NKIRAS2, NKX3-1, NLRX1, NMD3, NME1-NME2, NME3, NME4, NOC2L, NOL11, NOL6, NOL9, NOLC1, NONO, NOP16, NOP2, NOP56, NOP58, NOP9, NPLOC4, NPM1, NPM3, NPTN, NRDE2, NRP1, NSA2, NSF, NSUN2, NSUN4, NSUN5, NT5C1B, NT5DC2, NTHL1, NUBP2, NUBPL, NUCLEOLIN, NUDC, NUDT16, NUDT16L1, NUDT19, NUDT21, NUMA1, NUMB, NUMBL, NUP107, NUP133, NUP155, NUP160, NUP188, NUP205, NUP210, NUP214, NUP35, NUP54, NUP58, NUP62, NUP85, NUP88, NUP93, NUP98, NVL, NXF1, OBSCN, OCIAD1, ODR4, OGDH, OGFOD3, OPA1, ORC3, OSBP, OSBPL8, P4HB, PA2G4, PABPC4, PABPN1, PACS1, PACSIN2, PAK1IP1, PAK4, PALS1, PANK4, PARP1, PARP16, PARP9, PAXX, PC, PCBD2, PCBP1, PCBP2, PCCA, PCF11, PCID2, PCK2, PCM1, PCMT1, PCNA, PDAP1, PDCD10, PDCD11, PDCD4, PDCD6IP, PDE12, PDGFD, PDHB, PDIA3, PDIA4, PDIA5, PDIA6, PDLIM5, PDS5B, PDZD11, PECR, PELO, PERP, PES1, PEX11B, PEX11G, PFKL, PFKM, PFKP, PFN1, PGK1, PGPEP1, PHB1, PHB2, PHF6, PHGDH, PHKB, PHRF1, PHYH, PIGK, PIGS, PIGT, PIH1D1, PIK3C2A, PIN1, PIP, PIP5K1A, PKM, PKP1, PKP2, PKP3, PKP4, PLA2G2A, PLA2G6, PLCB4, PLEC, PLGRKT, PLOD1, PLOD3, PLPP6, PLRG1, PLS3, PMPCA, PMPCB, PMS2, PNKP, PNN, PNO1, PNPLA6, PNPT1, POF1B, POLB, POLDIP2, POLDIP3, POLG, POLI, POLK, POLL, POLR1A, POLR1B, POLR1C, POLR1D, POLR1G, POLR2A, POLR2B, POLR2C, POLR2E, POLR2H, POLR2L, POLR3A, POLR3B, POLR3C, POLR3D, POLR3E, POLR3F, POLR3GL, POLR3H, POLR3K, POLRMT, POMGNT1, POMGNT2, POP4, POP5, POP7, POT1, PPA2, PPAN, PPFIA1, PPFIA2, PPFIBP2, PPHLN1, PPIF, PPIH, PPIL4, PPL, PPP1CB, PPP1CC, PPP2R1A, PPP6R3, PRDX1, PRDX3, PRDX4, PRDX5, PRDX6, PRIM2, PRKACB, PRKAG1, PRKD1, PRKD2, PRMT1, PRMT3, PRMT5, PRNP, PRP4K, PRPF19, PRPF3, PRPF31, PRPF4, PRPF40A, PRPF6, PRPF8, PRPS1, PRPS2, PRPSAP2, PRR4, PRRC1, PRSS3, PSMA7, PSMB1, PSMC1, PSMC4, PSMC5, PSMD1, PSMD10, PSMD11, PSMD12, PSMD13, PSMD14, PSMD2, PSMD3, PSMD7, PSMD8, PSMD9, PSMG3, PSPC1, PTBP1, PTCD1, PTCD2, PTCD3, PTDSS1, PTGES3, PTK6, PTMS, PTPDC1, PTPMT1, PTPRF, PTRH1, PTRH2, PUF60, PUM3, PURA, PURB, PWP1, PXDN, PXMP2, PYCR1, PYCR2, PYCR3, PYGB, QARS1, RAB10, RAB14, RAB15, RAB18, RAB35, RAB3GAP2, RAB5B, RAB7A, RABGAP1, RACK1, RAD21, RAD23B, RAD50, RADX, RALGAPA1, RALGAPA2, RALY, RALYL, RAN, RANBP2, RARS1, RASSF3, RB1, RBBP4, RBBP5, RBM10, RBM12B, RBM15, RBM25, RBM27, RBM28, RBM3, RBM34, RBM39, RBM47, RBM5, RBMX, RBMXL1, RBPJ, RCC1, RCC2, RCL1, RCN1, RCN2, RDH11, RDX, RECQL, RECQL5, RELA, RER1, RFC1, RFC2, RFC3, RFC4, RFC5, RHOT1, RHOT2, RICTOR, RMDN3, RNASEH1, RNF40, RNH1, RNPS1, RO60, RPA1, RPA2, RPA3, RPAP3, RPF2, RPL10A, RPL11, RPL13, RPL18, RPL18A, RPL19, RPL21, RPL22L1, RPL23, RPL23A, RPL26, RPL27, RPL27A, RPL28, RPL29, RPL3, RPL30, RPL31, RPL34, RPL35, RPL35A, RPL36, RPL37A, RPL38, RPL4, RPL5, RPL6, RPL7L1, RPL8, RPLP1, RPLP2, RPN1, RPN2, RPP14, RPP30, RPP38, RPP40, RPS11, RPS12, RPS13, RPS14, RPS15A, RPS19, RPS19BP1, RPS20, RPS21, RPS23, RPS24, RPS25, RPS27L, RPS3, RPS4X, RPS4Y1, RPS5, RPS6, RPS8, RPS9, RPTN, RPUSD3, RRP1, RRP12, RRP9, RRS1, RSL1D1, RSL24D1, RTCB, RTN3, RTRAF, RUVBL1, RUVBL2, S100A16, S100A7, S100A8, SACK1F, SACK1H, SACM1L, SACS, SAFB, SAMHD1, SAMM50, SAP18, SART1, SART3, SBDS, SBSN, SCFD1, SCGB1D2, SCRIB, SCYL1, SDAD1, SDCBP, SDE2, SDF2, SDF2L1, SDF4, SDHA, SEC11A, SEC11C, SEC13, SEC16A, SEC23A, SEC23B, SEC23IP, SEC24A, SEC24B, SEC24C, SEC31A, SEC61A1, SEC63, SEH1L, SEL1L, SELENOH, SEMG2, SENP1, SEPTIN11, SEPTIN2, SEPTIN9, SERBP1, SERPINB12, SERPINB4, SERPINB5, SET, SETMAR, SF3A1, SF3A2, SF3A3, SF3B1, SF3B2, SF3B3, SF3B4, SF3B5, SF3B6, SFN, SFPQ, SFXN1, SFXN2, SFXN3, SFXN4, SGPL1, SGSM3, SHKBP1, SHMT2, SHOC2, SIN3A, SINHCAF, SIPA1L2, SKIC8, SKP1, SLC16A1, SLC25A1, SLC25A10, SLC25A11, SLC25A12, SLC25A13, SLC25A15, SLC25A16, SLC25A17, SLC25A20, SLC25A24, SLC25A3, SLC25A4, SLC25A44, SLC25A5, SLC25A6, SLC27A2, SLC2A1, SLC30A4, SLC30A5, SLC30A7, SLC35E1, SLC3A2, SLC4A2, SLC4A4, SLFN5, SLIRP, SLK, SLTM, SLX9, SMAD1, SMARCA4, SMARCA5, SMARCAL1, SMARCB1, SMARCC2, SMARCD2, SMC1A, SMC2, SMC3, SMC4, SMCHD1, SMPD4, SMU1, SND1, SNRNP200, SNRNP40, SNRNP70, SNRPA, SNRPB2, SNRPC, SNRPD1, SNRPD2, SNRPD3, SNRPF, SNRPG, SNTB2, SNU13, SNW1, SPATA20, SPCS2, SPDEF, SPG7, SPON2, SPRYD4, SPTAN1, SPTBN2, SPTBN4, SPTLC1, SRBD1, SRP14, SRP19, SRP54, SRP68, SRP72, SRPK1, SRPRA, SRPRB, SRRM1, SRRM2, SRRT, SRSF1, SRSF3, SRSF4, SRSF5, SRSF6, SRSF7, SRSF9, SSB, SSBP1, SSR1, SSR4, SSRP1, ST3GAL1, STAG1, STAG2, STAP2, STAT1, STEAP2, STK39, STOML2, STRAP, STT3B, STUB1, STX5, STXBP1, STXBP3, SUB1, SUCLA2, SUCLG1, SUGP2, SUN1, SUN2, SUPT16H, SUPT5H, SUPT6H, SUPV3L1, SURF4, SYCP1, SYNCRIP, SYNE1, SYNE2, SYT7, TADA3, TAF2, TAF7, TAMM41, TANC1, TAOK1, TAOK2, TAOK3, TARDBP, TARS1, TARS2, TASOR2, TASP1, TBC1D5, TBCC, TBK1, TBL2, TBL3, TCERG1, TCF25, TCOF1, TCP1, TDP1, TDRKH, TECR, TEFM, TERF2, TEX10, TF, TFAM, TFB1M, TFB2M, TFRC, TGM1, TGM3, THAP11, THEM6, THOC1, THOC2, THOC5, THOC7, THRAP3, THYN1, TIMM13, TIMM21, TIMM44, TIMM50, TIMM8B, TIMMDC1, TJP1, TJP2, TK2, TKT, TM9SF1, TM9SF2, TMA16, TMED10, TMED2, TMED4, TMED7, TMED9, TMEM109, TMEM126A, TMEM131, TMEM14C, TMEM161A, TMEM165, TMEM177, TMEM201, TMEM209, TMEM33, TMEM43, TMOD3, TMPO, TNIK, TOLLIP, TOMM20, TOMM40, TOP1, TOP2B, TOP3A, TOP3B, TOR1AIP1, TOX4, TPM1, TPP1, TRA2A, TRA2B, TRADD, TRAM1, TRAP1, TRAPPC2L, TREX1, TRIM25, TRIM28, TRIP12, TRIP4, TRMT10C, TRMT112, TRMT1L, TRMT61B, TRPM4, TRPM7, TRPT1, TRRAP, TRUB2, TSG101, TSLIG3A, TSLIG3B, TSR1, TTC19, TTC21B, TTLL3, TTR, TUBA1C, TUBA4A, TUBAL3, TUBB1, TUBB2A, TUBB2B, TUBB4A, TUBB4B, TUBGCP2, TUBGCP3, TUBGCP4, TUFM, TWF1, TXLNA, TXN, TYW3, U2AF1, U2AF2, U2SURP, UBAC2, UBAP2L, UBP1, UBR4, UBR5, UBTF, UFL1, UGDH, UGGT1, UNC13B, UNC45A, UPF1, UPF2, UQCC5, UQCRC2, UQCRFS1, UQCRQ, URB1, USF1, USP30, USP34, USP39, USP46, USP54, USP7, USP9X, UTP15, UTP20, UTP23, UTRN, UVSSA, UXT, VAPA, VCP, VDAC1, VDAC3, VIM, VIRMA, VKORC1L1, VPS13C, VPS16, VPS35, VPS39, VPS45, VRK1, VTI1B, VWA8, WAC, WARS2, WASHC4, WASHC5, WBP11, WDFY3, WDR1, WDR11, WDR12, WDR20, WDR33, WDR37, WDR48, WDR5, WDR59, WDR7, WRN, WRNIP1, XAB2, XPA, XPC, XPO1, XPO5, XPOT, XRCC1, XRCC5, XRCC6, XRN1, XRN2, YEATS4, YES1, YIF1A, YLPM1, YME1L1, YTHDC1, YTHDC2, YTHDF2, YWHAB, YWHAE, YWHAG, YWHAZ, ZC3HAV1, ZCCHC8, ZEB1, ZFP2, ZFR, ZKSCAN1, ZMPSTE24, ZNF143, ZNF146, ZNF239, ZNF24, ZNF326, ZNF518B, ZNF638, ZNF664, ZNF691, ZNF768, ZNF777, ZNF787, ZNF800
